Paper: PMC12440758
Gene lists read by software from the paper's tables and supplementary files (Rummagene). Names were converted to human gene symbols, whatever the organism studied; row order is not kept.

Column: DataSheet1.docx-5-name
Genes (67): CTSB, RAF1, NFKB1, BIRC5, MAPK1, NFE2L2, CFLAR, MYC, RAC1, COL18A1, DAPK1, PIK3C3, HDAC1, ITGA3, SQSTM1, BAX, ERN1, MAPK3, DDIT3, SERPINA1, HIF1A, FADD, ERBB2, BCL2, NAMPT, TP73, CDKN2A, HDAC6, PTEN, RB1, IFNG, CASP8, CASP1, PARP1, EGFR, BECN1, BCL2L1, PRKCD, STK11, WDFY3, P4HB, CDKN1A, MTOR, TP53, CTSD, FOXO1, TSC2, LAMP2, RELA, SIRT1, BNIP3, TNFSF10, GAPDH, HSPA8, SIRT2, EIF4G1, CXCR4, ATG7, VAMP7, FAS, MAPK8, ITPR1, HSPA5, IKBKB, HSP90AB1, ITGB1, CASP3

Column: DataSheet1.docx-6-gene
Genes (7): NFE2L2, RELA, NAMPT, FADD, TNFSF10, DDIT3, CFLAR
